Paper: PMC5007654 (part 2 of 3)
Source: Rummagene, which extracts columns of genes from supplementary tables. Genes are given as human symbols even where the study used another organism, and not in the table's order.

Column: srep32566-s2.xls-DISEASE_GENE-NT5C2
Caption: Supplementary Dataset 1
Genes (92): FADS2, EPHA1, LRPAP1, ABCB11, AGAP4, TNFRSF13B, TLR2, CYP24A1, CNTN2, CCL3, TSLP, MXD3, HLA-DQB1, EBF1, GAL3ST3, CTLA4, BTNL2, AR, MAD1L1, ITGB3, UBE2E2, KPNB1, APOA5, LEF1, IL6, JAG1, B3GLCT, LINGO2, KLF14, ATG16L1, RAD54L, ADGRG6, SIX1, TSHB, TAS2R16, FGFR3, ITGA4, MICAL3, TPCN2, CD226, NLGN3, ERGIC3, PMAIP1, GPD1, MC1R, SLC8A1, ITGAM, ITPK1, PCGF6, CACNA1A, ALCAM, CRY2, IL4R, MSX1, TENT5A, LAMA5, REEP3, ZNF365, GJA5, CTBP2, SERPINA1, TNFAIP2, TGFBR2, HLF, ACTL6B, TNFAIP3, CPT1B, HERC2, TRMT6, UGT1A7, HNF1B, WDR27, CYRIB, MYB, FLRT2, CBL, CTCFL, IL36RN, FUT8, CETP, DCC, PAX4, IFNGR1, COMT, DDRGK1, ESR1, CCDC158, MAP3K1, ALDH2, EXTL3, CYP26A1, FOXE1

Column: srep32566-s2.xls-DISEASE_GENE-MHCREGION
Caption: Supplementary Dataset 1
Genes (88): TAS2R16, HLA-DRA, PLA2G7, PAX4, PDCD11, C3, DCC, SLBP, TLE4, ACOXL, TFR2, LIPI, NLRP10, FLT3, GREM1, NUCKS1, CCL3, JMJD1C, DKKL1, TLR2, HMOX1, HBS1L, FGFR3, APOM, UBE2E3, MTNR1B, CD6, SORT1, NSD1, GSDMC, NCOA2, FOXE1, ATG16L1, GCM2, AR, PPT2, WFS1, GJA5, ITGAX, IL10RB, BLTP3A, CFB, ARHGAP20, APOC1, FADS1, FADS3, SMNDC1, IL4R, CEP43, SCN1A, FERMT2, MC1R, MAP4, SHANK3, SLC4A7, TSPAN32, ALOX5, DIO3, CNTN2, ALDH3A1, CPS1, FRK, SHROOM3, SLC35F1, RNF6, CLDN14, CXCR5, HNF4G, MLIP, UBAC2, ZNF365, CDKN2A, MAF, PYGB, ALG14, LRPAP1, IL36RN, OCA2, NTF4, VPS33B, WDR36, GLG1, RERE, GALNT10, KAT5, ESR1, UGT1A8, UBA7

Column: srep32566-s2.xls-DISEASE_GENE-SYNE1
Caption: Supplementary Dataset 1
Genes (85): MC1R, SLC25A15, SLC25A46, VAV3, CCL3, RNASET2, EXOC2, VIPAS39, IGF1R, GCLC, WDR6, MECOM, ZMIZ1, RAB29, WLS, DLK1, MSX1, IL10RB, UGT1A9, IKZF4, AKT2, BICC1, LRPAP1, ITGAL, CERKL, IL36RN, TOX3, TGFBR2, TTF2, NRBF2, MLKL, SCG5, IL12RB2, WHR1, TMPRSS2, CDH8, CANX, AR, CNTN2, FOXE1, SFXN2, ZNRD2, CASP8, RNF6, HMOX1, FNDC3B, SERPINA1, APOA5, SLC22A2, CD5, NOS1AP, IGSF1, APOA1, WDFY4, ABCC9, NTF4, ABCB1, EVI5, STK11, CACNA1C, KCNK7, RFX7, CYP2C9, BCR, CDKN2A, LIPI, INPP5D, IGF1, IL1RN, AGER, AGA, SCN1A, KLHDC8B, OR10A3, ABHD12, LPP, AQP9, CFI, PRKN, MLXIPL, DNM3, ZFAND4, PRELID1, POU2AF1, HLA-DQA2

Column: srep32566-s2.xls-DISEASE_GENE-CCDC68
Caption: Supplementary Dataset 1
Genes (87): MSX1, ATF1, GINS1, MNS1, DNAJC1, TAF5, LTBP3, APOA4, FBXO15, INHBE, ZBTB12, GUCY1A1, ABCB1, CHRNA9, MADD, FOXE1, PTGDR2, LZTS1, HMOX1, RGS5, JRKL, VIPAS39, IL38, BCR, MAML1, TOX, IL6R, XPA, RFWD3, PTGDS, STAT4, IL7R, IFNAR2, TGFBR2, HLA-C, MTHFR, CD44, IL36RN, DET1, PLA2G7, LPP, PRR7, DOCK7, HTR4, CD209, CNTN2, ITGA4, INPP5B, AKT2, CDK17, GCKR, CDKN2A, BUD13, PRKN, STK11, ESR1, DRAM1, STK39, CYP2C8, RFLNA, OPTN, MEF2C, SLC39A5, MROH2A, MECP2, IGSF1, WASHC2C, AR, CLPTM1L, SCN1A, TNPO3, FGFR3, LIPI, WBP4, EGFR, MMEL1, GNA12, SOX6, GCLC, PRKCA, NFE2L3, CCL3, SOX9, CFLAR, F12, CETP, EHD3

Column: srep32566-s2.xls-DISEASE_GENE-MMP16
Caption: Supplementary Dataset 1
Genes (83): DLGAP1, MECP2, WDR35, IRF6, PPM1E, KIF3A, GSDMA, MAMLD1, CCL3, GPR65, IGSF1, RGS14, SLC45A2, EGFR, LZTS1, APOA5, ABCC9, LEPR, PRC1, NPNT, CCND3, FAM114A1, GCKR, MEF2C, MAML2, KLF10, HLA-DQB1, CHD7, LGALS2, SCN10A, CD209, ETV5, STK11, CDK4, SLC35A2, CYP4A11, CBLN4, SLC39A5, DYRK1B, OPTN, SCGB3A2, ACKR1, NETO1, ARHGEF10L, VIPAS39, NEBL, GCLM, HHIP, BLK, HMOX1, LCN12, BCR, RHOH, IL36RN, KRAS, CERS1, PCDH20, PRKN, MYO1B, COL10A1, GPAM, DIP2B, RTL1, SLA, COL8A1, PTK2B, PAX5, TRIM8, ENPP1, VPS13C, TGFBR2, INHBC, ANGPTL3, GRK6, ANKRD55, NDUFA13, NPPB, CDC123, SCN1A, PROX1, HLA-A, TNFRSF14, TYK2

Column: srep32566-s2.xls-DISEASE_GENE-PCGEM1
Caption: Supplementary Dataset 1
Genes (89): MRPS22, MLXIPL, TLR1, ICAM1, HLA-DRB1, RIN3, B3GNT4, CD209, GSTCD, MSL2, MAMLD1, ASB7, FGF9, LMAN2, EIF3H, RP1L1, ARG1, OPTN, LRRK2, SCN1A, NKX2-5, MAP3K11, MKLN1, ARID5B, ACTC1, TTC32, NDUFA13, SCN5A, RCL1, MARF1, IL36RN, TFAP2B, ELOVL2, PKN2, SCO2, ZC3H11A, ACTL9, DYRK1B, PADI4, ATP5MK, VIPAS39, ENPP1, MPDU1, HFE, ELF1, ABCC9, APOC3, FAM171A2, IL12B, SMOC1, TYK2, MANBA, PRKN, CDC73, CLNK, GCLM, FNTB, HLA-C, SCGB3A2, MECP2, FADS1, KCNH7, BCR, MCTP2, MPP1, ODF1, SLC45A2, BTNL2, SLC2A2, SLC34A1, GSDMB, LZTS1, SKIDA1, BRAF, LEPR, DCC, HHEX, SASH1, KRAS, PRODH, SLC12A9, PLEK, CDK4, IL2RB, MYC, FEZ1, COL8A1, LRP8, IRF6

Column: srep32566-s2.xls-DISEASE_GENE-MAD1L1
Caption: Supplementary Dataset 1
Genes (83): BEST1, ETS1, ITGB3, CSF3, SKA2, SOX9, FOXL1, SGCG, PTCH1, OVOL1, DYRK1B, HLA-C, ENPP1, PRR7, TMEM236, BHMT, FEZ1, FILIP1L, ABCC2, GOLGA8B, TNF, PMAIP1, TNFSF13, BCL7B, MECP2, TSGA13, KRAS, MAMLD1, CD80, G6PC2, PPAN-P2RY11, POU5F1B, MYH11, MALT1, IDE, BRAF, ITGA2B, SCO2, NKX2-5, SLC4A4, BAX, OPTN, FADS2, PLTP, WBP1L, IL36RN, CD209, GPR26, ARRDC3, UIMC1, DPYD, MC1R, ABCC9, MGLL, STAT3, LRP8, SMAD3, IGF1R, KYAT3, IRF6, MLLT10, CDC73, WWOX, PCCB, ATG5, RET, NRXN2, TCF7L2, MAX, CYP17A1, SCN1A, FTO, NFKB1, TLR10, PTPN2, BMP2, UFSP1, DCC, SARS2, HFE, SLC24A4, BACH2, THRB

Column: srep32566-s2.xls-DISEASE_GENE-PIK3C2A
Caption: Supplementary Dataset 1
Genes (74): FLG, CDKN2A, RNF6, ERBB2, GPRC6A, DENND4A, FUT2, MYO18B, RET, CCL2, ABCB11, ILF3, NT5C2, TNFSF4, RGS14, BTBD18, PSMG1, TMEM236, HLA-C, TLE4, TCEA3, LRP8, NR1D1, ENPP1, RORA, BEND6, ACVR2A, PAX5, ITGB3, CARD14, PARN, IFIH1, NTRK2, CD69, IRF5, KRT18, SLC16A8, PLCL1, SLC24A4, PTCH1, MC1R, NKX2-5, BMP4, INTS12, MECP2, SECISBP2, ISYNA1, HMGCR, GALNT2, TNF, GCKR, TRIM37, KCNK18, FGFRL1, MSMB, TLR6, MAPK1, ACMSD, MYH7, ADRA2A, TNFRSF18, BLOC1S5, DAGLA, SORL1, MAMLD1, PPP1R11, IRF6, REL, SCO2, WWOX, NEGR1, MYC, SCN1B, CERS1

Column: srep32566-s2.xls-DISEASE_GENE-MHC
Caption: Supplementary Dataset 1
Genes (70): TMEM163, SLC2A2, AFF1, SRD5A2, MRC1, CRB1, P3H2, TYR, ZCWPW1, XRCC3, CDX2, MERTK, KDM6B, KLK3, RET, ORC4, NKX2-5, STK32B, HHIP, ARAP2, BRIP1, SLC24A4, LMNB2, IRF6, PHF11, SLC25A28, DNAJC27, WWOX, KCNK18, OPTN, ORMDL3, SMARCAD1, FCGR2A, HNF4A, FADS1, SLC34A1, PRPS1L1, BABAM1, KRAS, IRS1, ERBB2, PAX5, CCL19, MEPE, LTA, LRRTM4, SCN1B, GSDMB, ALDH5A1, CCL2, DDHD1, RFTN2, TNFRSF4, NCOA4, RRN3, KRT8, PTGDR, C2CD4B, CARD14, GCKR, HNF1A, MPDZ, LIPC, G6PC2, PTCH1, NTRK2, MECP2, HACD3, SECISBP2, DST

Column: srep32566-s2.xls-DISEASE_GENE-IFI44L
Caption: Supplementary Dataset 1
Genes (73): TNS1, PPP1R3B, EEFSEC, PROCR, HNF4A, TIMM23, PLEKHA7, PAX5, CARD14, LTA, TMEM154, CRTC3, MSMB, CDKN2A, HLA-DRB1, ARAP1, CLEC16A, HSP90B1, HSF2, KLKB1, FCGR2B, P3H2, MECP2, LRFN2, TUB, VKORC1L1, DENND1B, FTO, PHF11, KRAS, PFN3, WWOX, CCL2, GP1BA, ZMIZ1, XRCC3, ZBTB40, MUS81, TP63, ASB10, LZTS1, CLP1, ANK1, CCL21, SNX13, MRC1, HOXD1, ADRB1, SLC13A5, NTRK1, MAP2K5, FBXO7, NKX2-5, LTBP3, TNFSF15, TSHZ1, COL4A1, THRB, FLT3, IKZF3, AZIN1, CDKN2B, ENPP1, NRBF2, L3MBTL3, SCN1B, SOX9, TNFRSF10A, KCNK18, MPV17L2, IRF5, TOB2, NKX2-3

Column: srep32566-s2.xls-DISEASE_GENE-ITIH1
Caption: Supplementary Dataset 1
Genes (68): TRIB2, LCORL, KCNJ2, IL23R, OVOL1, CEP250, LMNB2, ENPP1, ASB10, PTCH2, FMO3, NLRP3, MTAP, CARD14, SPATS2L, NFATC2, WWOX, CCL2, SLC39A8, ACTN1, HPR, BTNL2, CTLA4, TARDBP, THRA, NKX2-5, HLA-DRB5, CD40, GXYLT2, RAD51B, HLA-B, ADRB1, TP63, CDKAL1, HK1, GSX1, PTGDR, PCSK9, THRB, CDKN2A, KCNK18, TNXB, RB1, TNFAIP3, SCN1B, P3H2, AFP, HS3ST3B1, MC4R, CTNND1, ESR1, DPYSL5, ST3GAL4, MECP2, TUB, NTRK1, HOXD3, TNFSF8, CXCR5, CD226, GP2, PDE4D, GATA3, LZTS1, EIF4G1, ERBB2, SCO2, CYP4V2

Column: srep32566-s2.xls-DISEASE_GENE-SDCCAG8
Caption: Supplementary Dataset 1
Genes (63): ADRB1, SOX9, THRB, KLHDC7B, PRKAG2, DAP, RASA1, SLC6A12, UQCC1, PMP22, PTPN2, EVI5L, SIX6, TERT, SRPX2, LIPG, FUT2, LIPA, PTPN7, EPHA2, WDR36, INPP5E, PRKN, C2, ELF1, NCOA5, PLCL1, MYC, ANKRD17, HLA-DOA, FN3K, ERBB3, SCN2B, CADM2, IKZF1, CHD8, MED19, CLEC16A, FMN2, CDKN2A, PCSK1, NME8, LDLR, FEZ1, EDN3, RREB1, WNT3, PRKD2, HRAS, HNF1A, CD40, DCHS2, PTGDR, IL10, PAX8, LGALS2, KCNJ2, TP63, PAN3, MAP3K3, SOX11, KITLG, CCR4

Column: srep32566-s2.xls-DISEASE_GENE-XBP1
Caption: Supplementary Dataset 1
Genes (66): SERPING1, INPP5E, CPLANE2, RETN, UBE2T, OVOL1, OR2K2, COL4A2, HLA-DOB, BNC2, ANKS1A, GCDH, SSR1, GRIN3B, PRKN, TP63, NCAPH2, PPP1R3B, WWOX, FGA, IL10, MINPP1, LTBP1, STRN4, IRF2BP2, LRRC18, LINGO2, TERT, HNF1A, UGT1A1, TLR1, GNAS, RORA, IRF1, TNKS, THRB, RXRA, LIPC, ALDOB, SLC6A13, SCN2B, SYCP2L, LDLR, OLR1, SMARCB1, WDR36, SLC17A3, SRPX2, CALM3, PTGDR, DHRS3, CCR1, CDK6, GLIS3, GCK, KITLG, TARDBP, NABP1, SMAD3, SCO2, GFRA3, DNER, TGFBR1, LRP8, CCR6, TSHR

Column: srep32566-s2.xls-DISEASE_GENE-XBP2
Caption: Supplementary Dataset 1
Genes (66): CEP89, PRKN, PIK3CG, LGR6, SMARCB1, KITLG, CTLA4, PACS1, ITPK1, CCR5, HNF1A, SP3, CNNM2, ZBTB10, TTC6, ASCL1, DNMT3B, PDX1, COL4A1, MYO9B, PLRG1, CATSPER3, LRP8, TERT, OLR1, IL10, ARHGAP45, GCKR, CEP43, STH, TRIOBP, DLG4, INPP5E, RAB3IL1, PPP1R3B, DDR1, ITIH4, LIPC, CDKN2A, WDR36, TYMP, FIG4, MRPL33, TSHR, TMX2, RASA1, PKLR, SCN3B, HLA-DQA2, EFNA1, RAB3GAP1, NPSR1, FAM13A, LTBP2, RASGRP3, CIMAP1B, SRPX2, MINPP1, CNTLN, ABCG5, TP63, SKOR1, AP1S3, SACK1B, WWOX, ORMDL3

Column: srep32566-s2.xls-DISEASE_GENE-Unnamed_37
Caption: Supplementary Dataset 1
Genes (64): WDR36, FTH1, CCL3L1, GGT1, CHD8, IRF1, MYOC, RNASET2, PDX1, PTCH1, TRIM46, PKLR, CCDC141, CEACAM16, TP63, BORCS5, JMJD1C, PPP1R3B, SLC15A2, IL10, INPP5E, CCNB2, SCN3B, CYBA, ATP6V1G3, WWOX, ASGR1, RASSF6, SYN1, TDRD12, CCR9, CELF1, HLA-DQB1, PRKCD, HLA-C, TNFSF4, FGG, RASA1, HCRTR2, TERT, LAMP3, FOXA1, PRKN, NPSR1, AP1S3, ADAMTS8, IER3, EOMES, YPEL4, COL4A1, FIG4, CDKN2B, SLC15A4, CYP17A1, THRA, SMARCB1, KIF22, LRP8, MFAP2, PCNX3, NRAS, ABCF2, ABCG8, LRRN2

Column: srep32566-s2.xls-DISEASE_GENE-Unnamed_38
Caption: Supplementary Dataset 1
Genes (67): FEN1, TP53, TNFSF4, NRAS, MTARC1, LTA, PABPC4, G6PC3, GLS2, TYW3, MYOC, IFIH1, PDE8A, RNF111, CCRL2, APOB, MDM4, TNIP1, VEGFA, TYRP1, UMOD, CARMIL1, VPS13C, WWOX, NCAPG, MTCH2, PMFBP1, HLA-B, PRKN, PSMB9, TRAF3IP2, CEP19, PCBD2, IL36R, URAD, TTN, POLA2, TP63, WFS1, HIP1R, NT5C2, NPSR1, TBX21, EIF4E, SLC16A11, SLC7A9, AFM, TERT, SCN3B, ERAP2, ARHGAP1, SMARCB1, ZDHHC5, PID1, SLC22A4, FADS1, DLEC1, DEPDC5, VCAM1, THRA, NRG4, ZFP90, PTPRC, DPM3, PPP1R37, CCL3L1, JAG1

Column: srep32566-s2.xls-DISEASE_GENE-Unnamed_39
Caption: Supplementary Dataset 1
Genes (62): HIC2, NPSR1, DLC1, SALL1, WFS1, NHEJ1, LTA, TBX21, AXIN1, BRD9, CEP19, PLCB1, SCN3B, RELA, FIGN, FIG4, MYO1E, SLC22A5, TRPM7, NRAS, TP63, IRF5, HLA-DQA2, ATXN7, FADS2, SLC30A7, PRKN, TP53, NUDT19, NDUFS3, TRAF3IP2, CDH6, EIF4E, SMARCB1, HPR, EXOC2, PIK3C2B, UBE2Q2, LNPEP, MYOC, UMOD, ALB, POT1, CXCL2, TNFSF4, TFDP2, IL2, ATP11A, IL31RA, GMPR, MEF2C, SLC16A13, TNNI3K, OR4S1, HLA-DRB5, TIMP3, CD33, HHIPL1, IL18R1, ALOX5, PTGER4, HLA-C

Column: srep32566-s2.xls-DISEASE_GENE-Unnamed_40
Caption: Supplementary Dataset 1
Genes (54): IL18RAP, PTGER2, NPSR1, SP140, TNPO3, CHIC2, FADS3, NOTCH4, DEPDC5, SIX1, CD164, TP53, TLR3, THRA, MYB, GPSM1, USP50, ERAP1, GCKR, RREB1, MYOC, CEP19, MFN2, CEP57L1, MS4A4A, POT1, RNASEH2C, SCN4B, PRKN, UBE2L3, SMARCB1, RASSF1, LPA, GTF3A, DAB2, FTO, TUBGCP3, IL6ST, DYNLRB2, PPP1R3B, CELSR2, FIG4, NUP37, EIF4E, SCO2, TRAF3IP2, SERPINA1, PEX14, NRAS, HLA-DRA, NAT9, HLA-DQB1, HEATR4, PTPN2

Column: srep32566-s2.xls-DISEASE_GENE-Unnamed_41
Caption: Supplementary Dataset 1
Genes (59): PSMD6, FOXO3, INPP5D, IL33, TERT, TFRC, GATA3, FCGR2A, IKZF1, POT1, IRAK3, SLC25A13, PPP2R1B, FUT8, FIG4, MTHFD1L, UMOD, SPRYD4, IL33R, DDTL, PTPN22, MTIF3, TAGAP, PAPPA2, TRAF3IP2, HK1, HPS5, MIA3, PLCE1, NCAPH2, PCSK1, NFAT5, SFTPB, NRAS, PSRC1, NHERF1, MYOC, TLR3, SMARCB1, HLA-DQA1, LEP, PRKN, LGI1, TSPAN33, TNXB, SCN4B, SLC41A1, RPL10, OLFML2B, GCKR, HBS1L, NPSR1, SART1, PDIA5, NKX2-1, MYLIP, ADRB1, UBE2Q2, FGF23

Column: srep32566-s2.xls-DISEASE_GENE-Unnamed_42
Caption: Supplementary Dataset 1
Genes (53): WDR37, TLR3, LPCAT1, RPAP3, PLEC, KRAS, SFTPB, SRGAP1, OPTN, CHI3L1, NPC1L1, RANBP6, SH2B3, CIMAP1B, ACVRL1, TMEM39A, GSTT1, IL2RA, NKX2-1, LGI1, THOC7, IDO1, GLS2, NRXN3, ATG16L1, BAP1, ZDHHC19, MITF, AKT1, IL36R, HLA-DRA, AFG1L, PCSK1, GAB2, NUP107, UMOD, MRAS, SCN4B, CPN1, PTHLH, RPL10, OLR1, SCYL1, CCL11, FGF6, LTBP2, SPTA1, FCGR3A, TRAF3IP2, ATG5, PLAG1, ADA, IRAK3

Column: srep32566-s2.xls-DISEASE_GENE-Unnamed_43
Caption: Supplementary Dataset 1
Genes (51): CCL11, HNF4A, RPL10, HK1, FCGR2B, PRDM1, PLCD4, SFTPB, ACVR1B, GATA3, THRSP, NKX2-1, CIITA, ADAM29, SMG6, MITF, IVD, NPR3, KRAS, DUSP1, LTBP3, REN, CACNA1C, IL6R, TRIB1, RAP1B, TYMP, SF3B2, C1QTNF6, OLR1, WDR72, CHI3L1, TRAF3IP2, GLIS3, OPTN, TM4SF5, IRAK3, WFS1, GSTT2B, DUSP9, PARP11, PM20D1, PCSK9, DCDC1, NLRP6, MTNR1B, UBASH3A, KCNQ1, CPEB4, HMGA1, NDRG4

Column: srep32566-s2.xls-DISEASE_GENE-Unnamed_44
Caption: Supplementary Dataset 1
Genes (53): CACNB2, REN, LTBP2, ANXA9, SAMD9, PDGFRA, KRAS, OR6Y1, LGI1, KLKB1, CCL11, SIPA1, ASF1A, PAX4, SFTPC, RPL10, POLR2B, TNFSF4, IL27, FCGR3B, GZMB, WFS1, SLC45A3, KCNQ1, SRR, TRAF3IP2, SRGAP1, CTNNB1, ALOX5, OPTN, CHI3L1, SLC35E3, AP4B1, SLC9A3, GTF2I, INHBB, SLC30A8, IGFBP7, NUDT3, RAD51AP1, DBP, TNFRSF1A, RAD51B, A2ML1, CLEC16A, CDKN2B, BANK1, MIF, CX3CR1, TTF1, JAZF1, DNM3, SLC4A7

Column: srep32566-s2.xls-DISEASE_GENE-Unnamed_45
Caption: Supplementary Dataset 1
Genes (46): SESN1, FCRLA, CTNNB1, CX3CR1, HRAS, LTBP2, ATP5MC1, NCR2, PTPN14, PBLD, INS, HMGA1, CHI3L1, TNFSF14, NKX2-1, PCSK1, TNFSF4, POLD3, GLTPD2, JADE2, KCNQ1, MINDY1, NEDD4L, SOCS1, SFTPC, ERG, SAMD9, DLD, SND1, BCL2L15, XPNPEP3, AP2B1, KNG1, POLR2B, MAF, FUT2, OPTN, HLA-C, GINS3, LGI1, OR10Z1, CAPZA1, BYSL, GCDH, PHC1, ADRB2

Column: srep32566-s2.xls-DISEASE_GENE-Unnamed_46
Caption: Supplementary Dataset 1
Genes (48): ST7L, ARMC2, HMGA1, GOT2, MUC7, PTPN9, REST, CPA6, CX3CR1, NKD2, SLC17A3, DCLRE1B, ARF5, GIP, RUNX3, TNFSF4, CERS2, PIK3CA, HYKK, DHX38, PHLDB1, LTBP2, IZUMO1, SLC25A45, SFTPC, PRKCQ, KANSL1, HMGCR, MUSTN1, POMC, CCDC50, LACTB, XPNPEP3, NXPE1, KCNQ1, SCYL1, TCF7, ZFP36L1, NAALAD2, CCND3, KRAS, KL, WLS, HSPA6, COBL, HLA-A, SPTA1, SHROOM2

Column: srep32566-s2.xls-DISEASE_GENE-Unnamed_47
Caption: Supplementary Dataset 1
Genes (45): PXK, NXPE4, LIPC, PLEC, OPTN, CASZ1, PSENEN, FRK, KCNQ1, MPP1, SPHK2, KCNK9, CHRNA3, MC4R, EBF2, GPATCH1, GMNC, SETDB1, CX3CR1, ZMIZ1, CPA6, CDKN1A, SNX32, IL10, STXBP6, PIK3CA, THEMIS, ABCA3, SNF8, TAOK1, SFMBT1, XPNPEP3, HP, IGF2BP2, BABAM2, SLC38A7, PIEZO1, IRAK1, SACS, HLA-G, CYP1B1, HIPK1, QSOX2, KRAS, PTPN11

Column: srep32566-s2.xls-DISEASE_GENE-Unnamed_48
Caption: Supplementary Dataset 1
Genes (44): CHRNA5, BNIPL, STK25, MMEL1, HIC2, CFHR5, PTPN22, MAP3K8, ZNF746, HOXC6, RBL1, HLA-C, FOSL2, BRD8, INPP5B, UBE2Z, ABCA3, SGCG, SLC22A3, HPR, RFFL, THADA, PIEZO1, PPARA, SLC12A7, CCL11, ITGAX, KCNQ1, STC1, ECI2, VCP, CYP1B1, PTPN11, PTPRK, FGF23, ZNRD2, APOBR, GART, NR0B2, NSF, PSENEN, TFR2, CPA6, RBM17

Column: srep32566-s2.xls-DISEASE_GENE-Unnamed_49
Caption: Supplementary Dataset 1
Genes (37): ATG4B, REST, CCNQ, UBE2L3, SKIC2, AK3, NR0B2, IL2RA, MTF1, SLC22A4, UCHL1, ABCA3, ACOT7, KCNE2, CHRNB4, NOBOX, PRUNE1, KDM3B, CFHR5, MYNN, RETN, TMCC2, GPR18, ATXN2L, ALDH2, PRKAG2, OPA1, CCL11, TMEM171, IDUA, PXK, PLCH2, CTSH, SLC6A18, RGS1, APOA1, IFNAR1

Column: srep32566-s2.xls-DISEASE_GENE-Unnamed_50
Caption: Supplementary Dataset 1
Genes (43): CSF2RA, GLIS3, PTPRN2, GPR183, OLIG3, RSBN1L, SLC6A19, CPT2, PIK3CA, RETN, SH2B1, PPARG, TPM1, DOK2, FBXO7, TNFRSF14, HNMT, RPL6, LPP, UTS2B, JAG1, UCHL1, JAZF1, IFNAR2, FGF23, KCNE2, NFKBIE, RASA2, GRIN2A, APOA4, VEGFA, CFB, CDH1, TIGD3, SERPINH1, BOK, OPA1, SLC45A3, IREB2, RAB3GAP1, SCHIP1, CFHR5, ARHGEF5

Column: srep32566-s2.xls-DISEASE_GENE-Unnamed_51
Caption: Supplementary Dataset 1
Genes (43): GPR35, CSF2RA, SULT1A2, IL13, RHPN2, TSGA10IP, SLC17A2, BCHE, RERE, KIAA0319L, RETN, KCNE2, USF3, PRKCQ, RAF1, GRK5, TPM4, SLC6A3, PSMA4, IFNGR2, SYN3, PHTF2, OPA1, MAP3K8, APOA5, PADI4, SLC9A4, GSDMA, N4BP2L1, KDM4A, CD151, XPO7, GRIN2A, PPARG, UBQLN2, PIK3CA, UCHL1, MAP4K2, AMIGO3, RCL1, CNNM2, FGF23, HHEX

Column: srep32566-s2.xls-DISEASE_GENE-Unnamed_52
Caption: Supplementary Dataset 1
Genes (39): UBASH3A, IRF8, KDM4C, ATXN2, KIT, IL22RA2, TRIM58, GALC, SNCA, PLCB4, TUFM, KCNE2, APEH, GRB14, RASGRP1, CDC42BPG, SLC23A3, IL10RB, GALNT3, N4BP2L2, DTYMK, ORMDL3, SLC30A8, SLC67A1, BMP4, TERT, GRIN2A, NPHP4, APOC3, PPARG, CSF2RB, C5, LEKR1, TMEM60, APP, UBQLN2, MCCC1, CDH1, LPA

Column: srep32566-s2.xls-DISEASE_GENE-Unnamed_53
Caption: Supplementary Dataset 1
Genes (39): TRIP13, ZPR1, GPR65, NPPA, PLCL2, MGAM, SPTBN1, SLC39A8, ADAMTS3, C1QTNF6, GRIN2A, TMEM50B, BAK1, SNCA, MYC, CTLA4, AP5B1, CSF2RB, NLRP1, GATM, BSN, PPARG, CSK, RBM38, CLCN3, TBX3, KLF12, MEN1, BRCA2, CDH1, UBQLN2, FARP2, CFAP251, SLC67A1, CD151, SH2B3, SPTY2D1, PLEKHG5, SLC38A9

Column: srep32566-s2.xls-DISEASE_GENE-Unnamed_54
Caption: Supplementary Dataset 1
Genes (41): AFG2B, ZDHHC11, ENPEP, NEK1, SCN1B, GMPPB, SMOC1, CREB5, PF4, CD151, MRTFB, NLRP1, PYGM, HDLBP, SLC67A1, MAPT, ST3GAL4, FST, SNCA, CCDC88C, LAMA1, DNASE1L3, ZFPM2, CTLA4, PLA2G7, VDR, CDK2, PPARG, CDH1, APP, ACADS, CLEC16A, GALNT3, FGD6, AHNAK2, UBQLN2, RPL27A, SLIT3, ABO, NPPA, TRIM58

Column: srep32566-s2.xls-DISEASE_GENE-Unnamed_55
Caption: Supplementary Dataset 1
Genes (38): NPPA, IRF8, ANK1, SCN1B, NASP, STC1, ACKR1, SOCS2, CILP2, SNN, CDH13, SIGMAR1, CTLA4, MST1, APP, CNTN4, DNASE1L3, RAB5B, TUB, ITGA1, IRF1, CALR, FNTB, PPBP, SIM1, AK3, RASGRP2, JAZF1, AP1B1, SLC44A4, CDH1, CDYL2, PTPRK, MARK3, LIF, PEMT, PLA2G6, PLD4

Column: srep32566-s2.xls-DISEASE_GENE-Unnamed_56
Caption: Supplementary Dataset 1
Genes (36): LGALS9, ITGA2, THAP4, TNFRSF17, SF1, THEMIS, SIGMAR1, FARSA, STAT2, CSMD1, UBA7, NR1I3, TIMD4, SCN1B, MOV10, OPCML, CARTPT, PPIL4, MTMR3, MYO9B, CXCL5, NLRP1, GCGR, PLA2G7, SUOX, IRF1, BSX, ACSM5, RAX2, RASD1, IKZF1, TMEM160, TLR5, CHST9, NPPA, MPP7

Column: srep32566-s2.xls-DISEASE_GENE-Unnamed_57
Caption: Supplementary Dataset 1
Genes (35): LDLRAP1, CUL3, OSM, R3HDM2, MYO9B, PIK3CA, HNF4A, IKZF4, CYP21A2, EREG, GP2, TET2, NOS2, PIK3CG, MUTYH, PTPRK, CCDC117, NME8, PRKCH, PLA2G6, SCN1B, NPPA, SCGB3A2, PARP10, CARTPT, SYCE2, ZC3H4, ZC3H7A, RAX2, NUBP2, ANO7, SIGMAR1, TLR5, NLRP1, RND3

Column: srep32566-s2.xls-DISEASE_GENE-Unnamed_58
Caption: Supplementary Dataset 1
Genes (42): SCN1A, ICOSLG, ERO1A, PLA2G6, TLR5, CYP26B1, MRPS6, KCNA5, TYMP, SDC3, PIK3CA, CHEK2, TOM1, FAIM2, NTAN1, LRP2, IL12RB2, RAX2, EXOC3L2, CDKN1C, NLRP1, TGFB2, NFKBIZ, PRDM16, SCGB3A2, MOCS2, RBM43, PDILT, HNF4A, MYO9B, F12, SCRIB, CHMP2B, PRRC2A, LACC1, CLEC16A, TFR2, THRB, ADAM10, EBF1, MUTYH, C1QBP

Column: srep32566-s2.xls-DISEASE_GENE-Unnamed_59
Caption: Supplementary Dataset 1
Genes (38): KCNK16, DGKI, PLEK, F2R, PLA2G6, SCN1A, PSEN2, ABHD16A, PTBP2, HNF4A, ADCY7, PRDM6, SDC3, RPS6KA5, HLA-DRB1, RAD51B, BCL11A, LRP1B, TRIP11, KCNA5, RAX2, ABCG2, KCTD17, NLRP1, FERMT2, NDUFS4, EMID1, ELL, CTNNB1, TOP1, CARD9, GRK6, PAH, TLR5, TNF, CXCL12, UMOD, IL23R

Column: srep32566-s2.xls-DISEASE_GENE-Unnamed_60
Caption: Supplementary Dataset 1
Genes (38): EIF3C, PAOX, GPRC5B, PTN, BRCA2, NOD2, SCN1A, ABCG2, SMG6, RASGRP1, MAEA, PLA2G6, TMPRSS6, TNF, PLCE1, TTLL4, HNF4A, INPP5E, VEGFA, ABCA7, TTC39B, PFN3, COL4A1, RTBDN, EWSR1, GNPNAT1, ISYNA1, NLRP1, HSD17B13, CTNNB1, PTPN11, SETBP1, RAX2, CHMP2B, KCNJ2, RGS1, SDC3, MAP2K5

Column: srep32566-s2.xls-DISEASE_GENE-Unnamed_61
Caption: Supplementary Dataset 1
Genes (38): SSBP4, IL27, CD6, COL4A2, GAS2L1, CHADL, GPR39, FBXO7, UMOD, UGT1A1, PEPD, IQCK, REL, GC, SH2B3, SIGMAR1, DCLRE1B, SP7, PELO, IRF5, ENTR1, TMEM245, IRS2, PIK3CA, MSH2, PHF11, TRIM58, GPR137C, SCN1A, PDXDC1, KCNJ2, BRCA2, UBD, NOS3, CHMP2B, ABCG2, CDKN2C, AGRP

Column: srep32566-s2.xls-DISEASE_GENE-Unnamed_62
Caption: Supplementary Dataset 1
Genes (35): CST3, NUPR1, PSMC6, ABHD6, PEX5L, PIK3CA, MSH2, EP300, CHEK2, KCNJ2, UBE2L3, PFN1, PTPN22, MACROD2, HSCB, FBXO7, RAB29, PHF11, CUBN, RNF11, STAT4, PLAU, LIPC, USP24, CELSR2, BRCA2, SEC16A, KCTD15, UQCC1, CD5, ZFAND3, ABCG2, TRAFD1, DLK1, SCN1A

Column: srep32566-s2.xls-DISEASE_GENE-Unnamed_63
Caption: Supplementary Dataset 1
Genes (37): CD226, L3MBTL2, MMEL1, CASP8, BRCA2, ZBTB38, FBXO7, SLC17A3, GABRG2, RABEP2, MYO6, PCSK9, PDCD1, PLAU, AGRP, VIM, KREMEN1, PKDCC, YDJC, SCD, PSRC1, DNASE1L3, MSH2, RCOR1, EMID1, PFN1, UMOD, FANCL, FITM2, KCNJ2, RRP15, ARHGAP45, STYX, SNAPC4, CST3, NUCKS1, PTGDR

Column: srep32566-s2.xls-DISEASE_GENE-Unnamed_64
Caption: Supplementary Dataset 1
Genes (37): EWSR1, GPX4, LIPH, ABO, VLDLR, EXTL2, ZFAT, JCAD, OLFM2, FBXO7, TGFB2, KCNJ2, PLAU, SULT1A1, UCP3, CLTCL1, ERBB4, GABRG2, SATB1, FBLN5, MSH2, PDCD1, CCNY, ETFDH, DDHD1, SOX9, CASP8, ZNF638, UMOD, RANGAP1, BRCA2, FAF1, PTGDR, PXK, PRKD1, R3HDML, PHTF1

Column: srep32566-s2.xls-DISEASE_GENE-Unnamed_65
Caption: Supplementary Dataset 1
Genes (36): PTGDR, TXNDC16, CASP8, CR2, APOA1, FCRL3, SULT1A2, MLH1, FBLN5, PSMD6, DAP, GPC3, CDC25C, SFTPD, MORF4L1, GABRG2, ADRB2, STARD3NL, PLAU, FBXO7, LIPC, RHBDD3, GOSR2, ERBB4, RDH8, KCNJ2, GSC2, CITED2, RASL10A, MUC1, ADAMTS3, CRAT, ANKDD1A, SLC10A4, RANBP3L, ZNF608

Column: srep32566-s2.xls-DISEASE_GENE-Unnamed_66
Caption: Supplementary Dataset 1
Genes (31): COG4, CYP2A6, PTPN11, FCGR2A, TEC, CR2, RHBDD3, GCC1, DDB2, SLC25A1, PSPH, APBB2, DNAJC6, LRIG1, AKAP11, MAPK8IP1, KCNJ2, PDGFD, CTNNA1, LRP1B, GPC3, NPSR1, CYS1, IL20RB, ADRB3, FBLN5, IL15RA, TBX4, SLC12A9, ABO, MLH1

Column: srep32566-s2.xls-DISEASE_GENE-Unnamed_67
Caption: Supplementary Dataset 1
Genes (33): APBB2, AP3S2, SELL, CDK2, MLH1, BMP2, GRHL1, RPH3A, MUC1, IL2RA, UMOD, EGR1, SCN9A, DLG4, ATP2A1, PYROXD2, NPSR1, GPC3, CR2, INSIG2, INS, FCGR2B, MAPK8IP1, TXK, CETP, NKX2-3, ENPP1, CYP2A6, WWP2, DNAJC6, ALS2, FBLN5, SLC25A26

Column: srep32566-s2.xls-DISEASE_GENE-Unnamed_68
Caption: Supplementary Dataset 1
Genes (34): CR2, ETF1, SP140, BRAP, SLC22A3, CATSPER3, KLF11, ATP5PO, RORA, HSPA6, NPSR1, SORL1, ALS2, ERC1, NCSTN, TTC28, ENPP1, PMS2, LPL, RAB3GAP1, ST6GAL1, PKD2, CBLB, WT1, CISD1, SYN2, NEUROD1, TBX5, SYNGR1, CACNA1D, INS, ITPR1, SCN9A, DGKG

Column: srep32566-s2.xls-DISEASE_GENE-Unnamed_69
Caption: Supplementary Dataset 1
Genes (34): PKD1, HNF1A, WT1, IPMK, ADAM30, XBP1, FAM53C, PMS2, CYP2A6, TRA2B, ACADL, APOE, DNAJC6, AKAP10, RXRG, MED13L, NPSR1, ITGAM, PLTP, MTHFD1L, SORL1, TEC, VPS26A, HLA-DQB1, PSENEN, ALS2, HBS1L, IL23R, SUPT3H, CDKN1A, INSIG2, KCNN4, CHCHD7, ENPP1

Column: srep32566-s2.xls-DISEASE_GENE-Unnamed_70
Caption: Supplementary Dataset 1
Genes (35): DKK1, IL7R, SYNJ1, IL2, SLC2A2, SCAPER, MDM2, PMS2, ZFHX3, UBASH3B, BCL11A, MBL2, TNFSF18, GFRA3, TYK2, SCN9A, HNF1A, NPSR1, SDR16C5, APOE, PSENEN, ZNRF3, ERCC6, LYPD5, ITGAM, CYP1A1, GRB14, SATB2, ENPP1, ALS2, A2M, CD9, RRM2, CHST8, SH2B3

Column: srep32566-s2.xls-DISEASE_GENE-Unnamed_71
Caption: Supplementary Dataset 1
Genes (32): HNRNPA1, PSEN1, IGFBP3, WDFY4, VWF, ULK3, PLEKHA1, ZNF283, SIRT3, RAI1, SYNJ1, DHH, ITGAM, TAF1B, ERCC6, COLGALT2, MDM2, METTL1, FASLG, ADCY9, HNF1A, KIT, SLC1A4, NPSR1, SCN9A, HSPA9, MSH6, IL21, SH2B3, MAFB, SLC2A2, A2M

Column: srep32566-s2.xls-DISEASE_GENE-Unnamed_72
Caption: Supplementary Dataset 1
Genes (29): CSH1, SCN9A, CHI3L1, CD28, HMCN1, RIPK2, NFIA, GNAT2, POU6F2, KLF12, KIF1B, KDM3B, ERCC6, TAT, ACE, KCNK17, KCNJ11, LSP1, SKOR2, HNRNPA1, WASL, KCNMA1, ENPP1, OPLAH, DNAJC13, RBM38, FURIN, MSH6, CNTF

Column: srep32566-s2.xls-DISEASE_GENE-Unnamed_73
Caption: Supplementary Dataset 1
Genes (29): SCN9A, GUCY1A1, HLA-DRA, HMCN1, LSP1, CAMK1D, TFRC, MSH6, SMARCAD1, EFNA4, LPXN, UCN, DNAJC13, KLF5, MED1, FEN1, SKIC2, HERC6, HMGA1, ENPP1, KCNJ11, POU6F2, REEP2, HS6ST3, HNRNPA1, CTLA4, CYLD, LIPG, CHI3L1

Column: srep32566-s2.xls-DISEASE_GENE-Unnamed_74
Caption: Supplementary Dataset 1
Genes (30): ACE, STARD4, KCNJ11, GUCY1B1, CHRD, MATR3, HMCN1, LSP1, NR5A2, MRTFA, FES, CTLA4, SLC16A10, PDCD1, CHI3L1, SALL1, LINGO2, EDNRA, PPM1K, PARK7, ARHGAP24, ERCC6, POU6F2, CCND2, GHRL, CLNK, RASGRP1, TGFBR2, ADRA2B, SPRY2

Column: srep32566-s2.xls-DISEASE_GENE-Unnamed_75
Caption: Supplementary Dataset 1
Genes (29): SH2B3, CHI3L1, HOGA1, STXBP4, THPO, UCP1, FURIN, SLC16A9, DNAJC1, TNNI2, HMCN1, ERCC6, ADRA2B, TNFRSF9, DNAJC13, PDCD1, MYH6, ANAPC1, HBS1L, ADAR, MATR3, C2CD4A, SPRED1, FAM184B, HDAC9, CTLA4, KCNJ11, BACH1, ZNF438

Column: srep32566-s2.xls-DISEASE_GENE-Unnamed_76
Caption: Supplementary Dataset 1
Genes (29): FASLG, TACR3, COL4A2, TAGAP, MATR3, UTS2, MAN2A2, RABEP2, RTKN2, KCNJ11, MAP3K8, CDKAL1, NAT2, CCR5, PPARGC1B, BLK, MEF2A, SLC17A3, REEP3, DAB2, C2CD4B, TGFBR2, CKS1B, MTNR1B, PINK1, FBLN5, MLLT10, CFHR1, HFE

Column: srep32566-s2.xls-DISEASE_GENE-Unnamed_77
Caption: Supplementary Dataset 1
Genes (31): POLR1F, SLC22A1, SLC2A4, ARAP1, BLMH, CD2, TGFBR2, TUBA4A, TENM2, CTNNB1, MEF2A, TAFA5, FASLG, PINK1, SLC25A21, SLC17A3, PUS10, CCR5, DCST1, GALNT10, CHRNA4, HLA-DRB1, CFHR1, PPARGC1B, ARID5B, TCF4, BSN, MICB, KCND3, RPTOR, NRBF2

Column: srep32566-s2.xls-DISEASE_GENE-Unnamed_78
Caption: Supplementary Dataset 1
Genes (29): TUBA4A, PPARGC1B, HLA-DRB1, LRP6, ZZZ3, PARK7, SLC2A9, NFE2, SLC16A10, LIN28B, ATPAF2, CCR5, MTNR1B, FASLG, TGFBR2, RTEL1, GPX1, TRIB1, PRC1, RHOBTB1, TNFRSF1A, ACVR2B, IGF2BP2, HLA-C, DCST2, PRLHR, CFHR1, EIF5, PAX9

Column: srep32566-s2.xls-DISEASE_GENE-Unnamed_79
Caption: Supplementary Dataset 1
Genes (31): HFE, TP53INP1, TFF1, TNFRSF6B, CFHR1, EFNA1, FASLG, MLH3, BCL7A, PDE4D, EXOG, SOX17, TUBA4A, TNFRSF1A, DUSP11, CHRNB2, HEYL, CCND1, IP6K1, DRG2, TMEM26, SOST, PTPN11, NFKBIL1, LRP6, LEP, SLC5A6, PARK7, CCR5, PDX1, TRA2B

Column: srep32566-s2.xls-DISEASE_GENE-Unnamed_80
Caption: Supplementary Dataset 1
Genes (31): HNF4G, SLC2A4RG, MEF2C, IP6K2, MLH3, TRIM66, PRKN, NAT8, SETX, GID4, IRF4, RAD51B, SUMO4, CYP7A1, PSMD9, FASLG, PDX1, SLC6A12, KITLG, ARID3B, STK11, TNFSF11, EFNA3, CFHR3, CHRNB2, TNFRSF1A, XYLB, ZBED3, PSORS1C1, HFE, CX3CR1

Column: srep32566-s2.xls-DISEASE_GENE-Unnamed_81
Caption: Supplementary Dataset 1
Genes (29): FLAD1, COX11, TPRKB, SETD1B, APOC1, STK11, EPCAM, STMN3, SLC6A13, CX3CR1, CFHR3, MST1, MYC, PDX1, CPLX3, SLC17A1, LEP, OLFM4, ADAMTS18, CAV2, SUMO4, PGR, EP300, RB1, PRKN, KCNT1, KLF14, HFE, DRC3

Column: srep32566-s2.xls-DISEASE_GENE-Unnamed_82
Caption: Supplementary Dataset 1
Genes (25): CX3CR1, APOC2, STK11, TRPC6, HDAC5, CYP1A2, MYO15A, MST1R, SLC6A20, MYB, TMEM120B, PRKN, HOXB5, ZBTB46, IL6, RBBP8, HFE, LEPR, KCNN3, SETX, ALMS1, TCF7L2, RBX1, ITGA9, OAS1
